Paper: PMC7805020
Gene lists read by software from the paper's tables and supplementary files (Rummagene). Names were converted to human gene symbols, whatever the organism studied; row order is not kept.

Column: NIHMS1658025-supplement-Supp_Table.docx-0-Unnamed_0
Caption: were assayed in triplicate. The primer sequences used for real-time PCR are shown in **Supplementary Table 1**
Genes (11): KRT14, TP63, FN1, EGFR, SNAI1, CDH1, ALDH1A1, BIRC5, TWIST1, GAPDH, KLF4
